Source: Rummagene, which extracts columns of genes from supplementary tables. Genes are given as human symbols even where the study used another organism, and not in the table's order.

Genes (17): MTRFR PDHB SBF1 SH2B3 AP4B1 NUFIP2 RUNX3 UVSSA STK38 ANXA5 XPNPEP1 STX6 PPP2R3C ATIC TMEM43 TLR5 RAB24
Column: 13075_2021_Article_2419.nxml--Genes

Paper: PMC7821659
